Paper: PMC4725832 (part 3 of 3)
Source: Rummagene, which extracts columns of genes from supplementary tables. Genes are given as human symbols even where the study used another organism, and not in the table's order.

Column: srep19416-s1.xls-2_3-shared_name
Caption: Supplementary Dataset 1
Genes (1790): CHD5 TET2 MGAT3 SLC12A6 PGM2L1 NEGR1 CTTNBP2NL PKIA PCDHA1 ARHGEF10 MTMR2 ACVR1C WIPF1 PCDHA13 NHS ILDR2 TBC1D30 DHX15 SUSD6 ESR1 ZDHHC1 ZFP91 FGF7 KIF3B CPPED1 VAMP4 UBFD1 IL6R DENND1B E2F2 MTNAP1 MIMS2 AKT2 KIAA1755 REEP1 SLC6A9 PHF19 PHLPP2 BRD10 ISM1 LARP4 MECP2 AFF2 PNRC1 RGL1 RCAN1 CDKN1A KPNA4 PHF1 REEP3 CCNY SIX3 TCF12 TTC39C EPHA7 AKAP11 UBE2Q1 ZMYM2 ALG13 ELOA PCBP2 ADAMTS15 SLC49A4 CRY2 DCUN1D3 SPAG9 MIEF1 TGFBR2 AGFG1 RBSN JCAD PANK3 CDH6 TNFAIP1 ZNF652 GJC1 TCF4 TPPP MYBL1 FAIM2 PGAP1 ITPR1 RIMKLB HAS3 HIF1A ZEB1 GTPBP1 IRS1 PRDM10 IPO8 PRICKLE2 GAREM1 FGF2 LIN9 DIPK2A PCDHA7 ACTR1A CAMK2G KCNA1 DUSP8 BAMBI GPR137B NOL4 SLAIN2 THBD NEUROG2 HECTD2 DVL3 SBNO1 SOCS4 PCDH17 ETV1 B3GALT2 WDR26 STK38L CENPO FCHSD2 CBFA2T2 NFATC3 ERG SLC10A7 MXD1 BAZ1A ATP8A1 SH2D5 HCN4 SNRK CIC BNC2 CHAF1A ANKRD33B TMEM33 ZNF521 LASP1 ANKRD13C NBEA FGD6 RAP1B LRRC55 PTGIS MRPL17 PDE10A AKAP12 CPEB4 LAMP2 CNGB3 LTN1 MAPRE1 TMOD2 SKI ADAMTS5 SYT7 GNA13 PELI2 OSBPL6 SYDE2 SSH2 HAPLN1 HMCN1 KAT6B PCGF3 SMAD4 IPO5 USP53 IRGQ MSL1 BTBD7 MCC PCYT1B ZFHX3 THSD7A PKNOX1 NTN4 SS18L1 SFMBT2 FSTL4 PFN2 XRRA1 REV3L PGP CAPRIN1 RABIF JMJD1C ARHGEF12 HNRNPA2B1 ARMC8 ZNF385A FBN1 NEUROD4 PLEKHM1 DIP2C MAPK6 HEPACAM CTDSPL MKLN1 AMPD3 CCDC117 MCMBP CACNB3 LHX6 PLA2G6 DIP2A TET1 DDX18 FNBP1L ATXN7L3 ADGRA2 EFNA5 SEPTIN11 NLGN1 IL1R1 ZNF704 ZBTB8A TACC1 NKTR FLRT1 NPAS3 SERP1 CYLD UNC5C FBXO28 MTMR9 ASH1L KCTD5 TMEM167B MYO5B EPB41L5 CELF2 PAX6 AFF3 CCDC25 STEAP2 LRCH1 FGD4 STK39 SNX13 TIMM17A PPARD SACS WAC VASH1 MEST NRSN1 MOSMO SUCO TMEM255A TGFA KDM7A SSX2IP CYB561D1 POLR3G ERLIN2 PAIP2 CPEB2 ACAP2 CREBZF FAF2 MAP2 PRUNE2 LDLRAP1 KPNA2 EMP2 NTN1 AGAP2 NMT1 ZNF282 ANKFY1 CD2AP EFNB1 PPP3R1 SPRY3 TENM1 MAPK1IP1L SLC16A14 ARL4C ICMT SLC30A7 LRRC8C CSNK1G1 GRIA4 PBX3 DNAJC16 ACBD5 VEZF1 AKAP19 ANTXR2 PSME3 TRIM2 C2CD2 GPC6 SAMTOR HECA TRIOBP FZD3 MDM4 JAK1 WDR37 EFHD2 MTMR3 CARF MPDZ TMEM167A ARHGAP30 CCDC71L ST3GAL1 NXPE3 RERE FOXJ3 SEC22A DNAJB1 PDE4A ARHGAP20 RAB33B PDS5A SULF1 NFIA USP37 BACH1 FXR1 SLN RUFY2 FRMD4B CCSAP ARVCF GBA2 EGR3 RUNX1T1 MRE11 ZBTB41 CHD2 RUNX3 SLC39A10 SRRM4 TNS3 NF1 EPHA5 CERS6 SIRPA MAP7 KDM6A MIB1 RNF19A HYCC2 CNOT12 TMEM151B ZSWIM6 COPS2 TMEM127 ARHGEF7 DEPDC1 SNN ENTPD4 B3GALNT2 KLHL3 COL19A1 MAP4K4 FMN1 TULP4 DENND6A ATG2B ABI2 NEDD4L MYT1L TRIB2 UBE2Z NPTX1 IGSF11 EVI5 WWC2 ARHGAP35 NOVA1 RPS6KA3 ZSCAN25 WNK3 NEDD4 BACE1 TMEM123 NEUROD2 UBE2G1 FGF5 ELOVL4 DPYSL3 RAPGEFL1 CDV3 TRIM36 DOK6 ALX4 COL5A1 CMPK1 GREM2 ZFHX4 ARHGAP5 RAP1GAP2 CALML4 LENG8 CREBRF KMT5B PRRG1 GSK3B ARNT2 ATP2B2 RNF167 ZNF24 GCC2 CHD6 KLHL20 FURIN DPF1 UBE2W LRP1B ZBTB34 RAPGEF2 RUBCN PCDHA2 PAFAH1B2 CUL4A EGLN3 NOTCH2 TPM3 FOXN2 GRIK3 PAPPA EIF4EBP2 PPIC CREB5 NXT2 SAMD12 STRN3 TRAPPC14 TOB2 ST8SIA3 APBB2 RIPOR2 MBTPS2 C3orf70 DSC3 SLC4A7 ELAVL2 KSR2 SEL1L3 SLF2 FZD7 CROT INA BECN1 NAA50 MTMR1 MINAR1 VHL CPEB3 LYPD6 SCAI GSPT1 SPARC CPD STMN2 SESTD1 NRARP PRTG RNF4 ZNF507 NR2C2 CCND2 ADCYAP1 FJX1 CDKN1B MCTS1 BRMS1L PPARGC1A EPB41 MAP3K21 UBE2G2 NKX2-2 ANK3 TSHZ1 SOX6 RABGAP1 PYGO2 FOXN3 MID1 PRRG4 SLC35D1 MTUS2 ELAVL1 PAIP2B FAM131B SNIP1 CTDSPL2 PCDHA11 PRDM16 OXR1 MIER3 INSR CYRIA ACSL4 NPAS2 LIMD1 EAF1 CENPQ WDFY1 PHIP NR4A3 RBL1 HSPA8 ARID4A ATAD2 ERI1 FOXA1 CDKL2 ACVR2B UBE3A SOX4 CLASP1 HMGB3 ATG7 MARCHF1 AGPAT5 UBIAD1 RAB6B STYX NPR3 FAM117B TIMP2 TLE4 PDGFB PTGS1 GPT2 CEP97 SCN2A SIAH3 MKNK2 SAR1A MID2 INSIG1 TFRC MGLL UNC5B JOSD1 DPYSL5 NACC2 USP47 TOX3 EFNB3 IRF9 PCDHA8 JADE1 VEGFA TM9SF3 YPEL2 ARHGEF2 MAF CNOT10 DBT FREM2 ST8SIA2 TMCC1 RC3H1 ADGRL1 WAPL WIPF3 NRAS PWWP3B YES1 PCDHA10 CREB3L2 TRHDE SFXN5 STX17 QKI AKAP5 ELMOD2 HS3ST5 IQSEC2 RBBP4 ELL2 NR4A2 STX6 ZNF518B TAPT1 ADAM9 SLC48A1 PPM1E FMNL3 CD109 ERBB3 GOLT1B ANKIB1 KIF26B SPRYD7 ATP1A2 LPGAT1 EIF4E3 HOOK3 TMTC3 GLIS3 ATXN7L1 SLITRK4 IPPK FNDC3B SPTSSA FNDC3A ATP1B4 ANKRD12 TNRC6B PPP2R2A NANP RAB3GAP1 ELK4 PCDHA3 HIPK2 GNS SGTB GAB1 BMPR2 RIT1 EML4 RPRD1B PEAK1 RTKN2 SMAD5 NALF2 EIF2S1 PTBP1 TNPO3 NOS1AP TMTC4 GM2A MAP3K5 PFKFB3 JMY NDFIP1 STAG2 KLHL15 TEAD3 KIF1B FBN2 SPATA13 GTPBP2 LRRFIP1 AMER2 CACNA1E SLC43A1 METTL8 KMT2D PDE5A STXBP5L FAM107B ZMAT3 PPP1R9A USP7 CDADC1 CADM2 DNAJB11 M6PR DNAJC3 LRP2 JPT1 SENP6 DCP2 FAM222A ATF7 SYT14 CENPP STRN HNRNPU OSTM1 TSHZ3 CCSER2 RSBN1 IGF2BP1 PLXNA2 ZDHHC21 SHISAL1 AMER1 FAT2 ARL1 WASF3 DESI1 B4GAT1 ZNF862 UBXN2A BTBD10 PPP2R3A EPB41L1 FKBP5 MON2 MEX3A ZDHHC3 DLGAP2 NDRG4 DLG5 TVP23C LIMD2 NFAT5 ZNRF3 CNNM4 MIER1 PITPNA ARL6IP5 MED12L ASF1A KLHL5 RBM20 CALM1 SLC20A2 LIMCH1 CCDC152 TXLNG EPG5 ARHGEF18 NEK9 USP46 UBASH3B MARK4 ATP2A2 RORC G2E3 ZNF367 DCAF10 PCDHA6 CASP7 RAB14 PTHLH TMTC1 PDE4D ANKRD50 FGD1 SP1 TANC1 ATXN1 PRDM15 BCL2L11 SIPA1L3 PAPOLB POU2F2 CLCN5 RMND5A SEMA4B SPIN1 TRAM2 SFMBT1 BICD2 CNTNAP2 FBXL5 SELENON NAA15 CD69 IGLON5 TFAP2A CCNG2 FOXK2 SPART PRPF40A EXPH5 ZMYND11 GDF11 KMT5A ATXN7 RASSF3 DRD1 ZBTB44 BTLA PAQR3 YWHAZ PLP1 SLC25A22 RRAGD ZBTB21 KDM2A ZC3H7B SMARCA2 PHF13 WDR1 TRA2B CUL5 DTX4 RHO TMED5 CAB39 FEM1C HOXD13 PEG10 EFNB2 ABTB3 BIRC6 NAB1 AHR BCR TCF7L1 PPP6R3 NDFIP2 CSMD1 ADCY6 WEE1 LCOR ZNF609 LRP4 AFF4 EIF5A2 CHD7 SLC36A1 PRRC2C RAP2C GALNT10 KRT81 KCNJ2 PTPDC1 EIF4B AGO1 MBD2 ISM2 USF3 BCL7B NAV1 MTMR10 EPN2 FUT9 PPM1A EEIG1 PLPPR5 ZDHHC9 EEA1 PDGFRA MTMR12 LRP6 UNC13B FBXO8 UBTF F2R PNISR SLC23A2 RBM33 PTP4A2 DDX3X TENT5C YAF2 SPNS1 RNF6 SMPD3 FBXL3 TAL1 STXBP5 PDLIM5 LYST SLC8A1 STAMBP ZIC1 LRRC58 MORF4L2 TTPAL THSD4 FUT4 HELZ RNF157 TIA1 AJUBA AGPAT3 PCGF5 CLCN4 NLK TMEM64 XYLT1 HCFC2 PLEKHG1 MPPED2 CAMKK1 TMEM135 MAPRE2 SORL1 ZNF25 BNIP2 PTPN3 ENAH HBP1 PURA LTBP1 SH3TC2 BCL7A BTBD3 RNF38 ANKRD13A DOK4 KDM6B KMT2C CLIP4 RFX7 HHEX TRAPPC10 PI15 POU3F2 KCTD20 PHACTR2 OCRL CDK19 UBE2R2 VASH2 CX3CL1 NRP1 MTSS2 IGFBP5 IKZF4 EGR4 CEP55 SUB1 NDN EREG UBXN2B CYP26B1 UQCC1 IL17RD CAMKV AAK1 JAZF1 GNPDA2 TNPO1 SIRT1 VGLL4 GID4 SENP5 LSAMP SHCBP1 DDHD1 CUL4B ELF2 ZC3H12C NHLRC3 KAT2B CAMTA1 SUFU SOCS1 SYT4 LRATD1 SCD5 AFF1 TRAF6 BMP2 FOXO1 ZBTB7A FBXW7 UBR5 EPS15 AEBP2 HIPK1 DPP3 RASGEF1A ACVR2A POPDC1 LRP8 HDAC4 BHLHE22 SRGAP1 DNAAF9 NETO1 DIRAS2 COL4A1 CPT2 ZFYVE16 REST SV2B ZBTB18 SP3 FAM168B GPCPD1 CACNA1C PDIK1L ANKH AKTIP CSRNP3 RETREG2 KAT6A NR3C1 PLXNC1 NUDT10 CHIC1 DMXL1 MIPOL1 CYBRD1 SLMAP PDIA3 DCX ASB7 ZYG11B DDX5 DCLK1 RBM24 FRMD4A TRAF3 TMEM181 JARID2 TBL1X KCNK10 ATXN1L SPAST OSMR RPRD1A BCL11B SIK1 S100PBP CNOT6L ZC3H6 EMSY CCDC6 MARCHF5 LMO3 SMAD2 DNAL1 ZBTB47 CLCC1 TRIM33 UBE2QL1 ANGPTL1 TNRC6A NOL4L HAS2 E2F3 EIF4G2 ZBTB4 USP34 RCOR1 PLAA SOCS6 SPRY4 TEAD1 NSD2 STAT3 SLC2A13 SYT1 FAM199X BCORL1 NCOA1 KLF12 ERICH3 AGFG2 SLC30A3 ARID4B SDK1 RAB11FIP1 RBMS3 PDK3 ZCCHC14 MATN2 TP53INP1 NR2C1 LCLAT1 ELK3 FAM3C CSRNP2 SESN2 ARHGAP26 MIDN ATRN COMMD2 PPP1R21 RNF141 DNAJC21 PLAG1 SMOC1 KLF3 CHMP3 SDC3 PCDHA5 MED13 NEMP1 FLT1 MINK1 PTGR3 AP3M1 ABHD5 CSNK1D PTPN11 RASL12 IGF1 BAHD1 GLTP FAM13A GIGYF1 SP8 PTEN DKK1 HS2ST1 UBE3C VPS13C GALNT13 FOXP2 NEXMIF SOX9 SLC30A1 DGKE TSHZ2 DOCK4 PTPRJ MOCS1 USP12 RAB8B KCNT2 FBXW2 HNRNPA3 RYBP PARD6B ACTC1 CDC25A PIKFYVE UBE2K GK5 PPP1R15B ZNF512B MPZL1 RAB12 CDC73 GMNC PCDHA12 ZNF148 PHACTR4 DLGAP1 PARVA BRWD3 SH3BGRL2 SETD7 KLHL28 ZNF697 PLCXD3 WIPF2 DCAF8 VCPIP1 ESRRG PTBP3 ZFP36L1 STRIP2 KCMF1 CLTC KLF11 NUFIP2 SMOC2 TUB ZNF532 DIS3 TBC1D15 KIAA1671 NCOA2 B4GALT6 NGDN FNIP1 HTRA2 MCL1 ETV5 DPP10 CALD1 ARK2C PXYLP1 LDLRAD3 MAP3K14 CGN SERTAD2 COL4A3 IHH IER5L DLG2 LUZP1 NHSL3 KLF13 ANO1 B3GNT5 BNIP3L CBX7 USP42 INO80D SMURF1 TTC9 ARSB FGF12 IPMK CBFA2T3 ATP6V1A RBL2 PLAGL2 EPHA4 ICE1 CCDC50 ELAVL3 USP31 OTUD3 PPARA IDE CCNJ PCDH19 EIF5 GABBR2 GIT2 SOX11 ATP11A LGALS8 ITGB8 AKT3 SLC24A2 SLC4A4 RAB1A ABRAXAS2 BCL9L ETNK1 NFIB WASL PHC3 SLC25A36 TSPAN9 UBL3 STK35 TMEM178B CRACD RANBP2 ZFYVE26 SZRD1 HSF5 MMP2 GSE1 MBTD1 RASSF8 YPEL1 RIF1 ZBTB6 STARD13 NHSL1 NCKAP5 ZNF280C FAM216B VPS36 SOWAHC TP53INP2 ATG14 EID1 ZNF654 PTPRD TSC22D2 UCP3 COL1A1 BEND3 SPTY2D1 E2F1 EBF3 GOSR1 KY UBE2J1 MAPK4 PPP2R2C CASP3 FOXF1 SLC33A1 FRMD6 MAPK1 MYO10 DCAF12 ZNF396 PKN2 NR2F2 CEP128 ZRANB2 ADIPOR2 RBMS1 C9orf40 SCRT2 SINHCAF RBM39 ZBTB43 KMT2A SCAF11 SGK1 ARL5B A1CF TMEM168 GLUD1 TET3 PGBD5 RELL1 PDGFRB STAM2 AKAP13 MARK1 PCDHA4 NRK RAD23B RNF214 RALGAPB SLC24A4 YOD1 UTY ABCB10 BCL11A PHF20L1 NAPEPLD SNX27 CDON APAF1 PHAF1 PRKCE SALL1 HEG1 SRPK2 EXOC5 CDC7 ZKSCAN1 ULK1 EFCAB14 XPO4 PIP4K2C CMTM4 KIAA0513 USP13 KLHL42 MIDEAS ESCO2 ADRB1 VAPA RETREG3 ARK2N HABP4 PHF6 SEMA4G LIF MAP3K1 NABP1 ZNRF1 GFPT1 BPNT2 TMEM131L ZDHHC2 FAT3 CCNT2 YTHDC1 DCBLD2 USF1 WNT1 ADAMTS19 SEPTIN3 KNOP1 UNK RB1 TSC22D3 XRN1 RARB CPLX2 SYAP1 SLC41A1 RAPGEF5 MYCN OPCML CDK13 SLTM SSH1 PAK5 MTURN TPCN1 IGF2BP3 OGT XPO5 LRRTM3 TYW5 WNK1 MEF2D ORC4 NANOS1 KLF6 CRAMP1 POU2F1 ATOH8 CDK6 H3-3A ADD1 DCAF5 TBC1D9 RIMBP2 MAP3K20 PHAX TANC2 NSD1 CFL2 DNAJA2 PANX2 RLIM NAALADL2 PHTF2 XIAP PLPP6 AGPAT4 DEDD SLC46A3 ABCG4 ABCA1 HDGF ITPRIPL2 SNAP25 NME4 RIMKLA BAZ2A BAZ2B BICRAL RAPH1 MED13L CALN1 SGCD FHIP2A TPD52 ZNF362 TBX3 SYNE1 APCDD1 SH3PXD2A SRSF2 EYA3 ADAM12 PRKAA2 TFEC TRIM37 GPBP1 PLXNA1 PKHD1 CEP85L RBM25 BDNF CDK12 HMGXB4 ZBTB9 SMARCE1 ZDHHC15 ABHD2 RAB11FIP5 OTUD1 CEP68 RAB10 SYT10 MTCP1 LRIG1 RALBP1 TRIM44 ADARB2 BTG3 IRF2BP2 FOXO3 BBX LRP1 PIGA ZNF566 HOXC8 TMED7 SLC35A3 VTI1A HP1BP3 CECR2 TADA2B CUL3 CADM1 RGMB MTF1 CHFR AXIN2 TAOK1 MAP3K2 RTF1 SLC31A1 KBTBD8 CHD9 USP2 GXYLT1 MMP24 MAP3K3 ARL4A SHC3 SOS1 C1orf21 DNAJB12 N4BP2 HPS5 PTGFRN PIK3R1 CAMK2N2 SAMD8 SLC25A12 GPD2 TMCC3 PCDHAC1 SNX4 KIAA1549 NAV2 OTULIN MSMO1 PPP6R2 FOXL2 SELENOT PAFAH2 KANK1 ARHGEF9 ARHGAP31 UBN2 EBF2 MYO1C TNRC18 SLC40A1 SLC5A3 YIPF6 TAF4 GOT2 PRKCA SLC39A9 RUFY3 ULK2 CYB5R4 HIPK3 CNOT2 USP6 CSNK2A1 KCNMA1 SATB1 DENND10 IL6ST HUWE1 FBXO30 CLSTN1 STMP1 ADAM17 TWF1 PCDHA9 SASH1 DCUN1D5 TNRC6C ZEB2 VAPB MAP3K9 FOXP1 GNAI3 LGALSL NKX3-2 SLC1A2 SEMA5A TMEM236 NR3C2 PCDHAC2 SYNCRIP NEURL1B PGGT1B MRPS25 TMX3 ERLIN1 SPRED1 PHF21A FOXJ2 IQSEC1 PRRX1 SCN4B RICTOR PGM3 CELSR2 FGF9 ARRB1 SCML2 PSEN1 ZFPM2 DIO2 MYLIP PLCB1 ZRANB1 NPAT TNKS2 KBTBD4 FAT4 DSTYK DENND5B THRB SKP1 STK11 PRDM2 TENM4 DGKG HLF PTP4A1 MAFG CEP57 COL5A3 SPCS2 C2orf69 KPNA3 PITPNM2 DEF8 ARID3B LARP4B SATB2 RAPGEF1 VLDLR FCHO2 ACVR1B PLEKHA8 PRDM12 ARPP19 PCMTD1 ABL2 ZNF275 TLK1 AP2B1 FZD5 KIAA0825 DUSP2 CA5B DDX46 DPYSL2 SNX29 NUAK1 ITGA6 SH3BP5 ITGA4 RAP1GDS1 FRS2 ANKRD52 PLEKHA1 RPS6KA6 LPP LPL DLX1 ZNF217 RSKR TRPS1 BCLAF3 DENND11 THRA ERC1 PRR14L MBNL3 PHF14 EPC2 SLC22A23 MRTFB DICER1 ONECUT2 SERINC5 DYRK2 ROBO1 TOPORS ISL1 SLC71A2 FRAS1 VANGL1 MBNL1 SH3D19 SLC26A4 UBE2H ERO1B AQP4 SAR1B SRSF12 HTT RHOBTB1 HNRNPF RPS6KA2 SMIM13 RAB22A CRISPLD1 TRIM66 SPOPL PPARGC1B TRIM3 CDC37L1 ZNF618 FBXO45 TGFBR1 MIA3 SGMS2 IRF1 HS3ST3B1 RAD51D LIN54 TNFAIP3 TAF4B SSR1 USP32 CDC23 MAP3K13 DNAJC27 TBC1D17 U2SURP LRRC20 BEND4 LHFPL2 FBXO41 GATAD2A EGR2 HMBOX1 MACF1 PRR16 APPBP2 POU6F1 SAMD4A NCOA3 KPNA1 HAPSTR1 PAPOLG ANKRD44 COL5A2 MFAP3L SCAMP5 ZNF236 TIAM1 KHDC4 INPP5A UNKL RORA GRAMD1A ANXA7 SRGAP3 PRKACB CTNNBIP1 SIKE1 SHANK2 INSIG2 N4BP2L1 CREB1 MBNL2 DAB2 C2orf68 OTULINL MMP16 AMOT INTS6 CACUL1 PURB SPRY1 INO80 NFIX RACGAP1 NAP1L1 HMGA2 CAPN15 RAB35 SH3GLB1 BCL2L2 PURG SLC9A2 DTWD2 UHMK1 NCEH1 ASAP1 EN2 REPS2 ASPH RPGRIP1L DDAH1 VCL USP28 TCF7L2 MYO1D DYRK1A RPRD2 SNX16 OTP GPR158 RBMS2 FNBP1 TMOD3 CCND1 GATAD2B PLXNA4 MLXIP F3 MLLT10 SMAD6 ALCAM CDC40 BCAT1 SEMA7A PPP2R5C EPM2AIP1 LMO4 USP3 ZNRF2 ZCCHC24 FZD4 S1PR1 MIER2 ILF3 GTF2H1 RUNX1 EGLN1 C6orf120 RAB5B CNR1 ESRP2 TMEM245 ADAMTSL1 DCAF7 PLEKHO2 TRIQK USP24 PTK2B IPO7 RIMS2
